Source: Rummagene, which extracts columns of genes from supplementary tables. Genes are given as human symbols even where the study used another organism, and not in the table's order.

Genes (5): CYP1A1, CYP1A2, CYP2A6, CYP2C19, CYP3A4
Column: v1.xml-Table_1-enzyme

Paper: PMC7397737
